Paper: PMC6677801
Source: Rummagene, which extracts columns of genes from supplementary tables. Genes are given as human symbols even where the study used another organism, and not in the table's order.

Column: 41467_2019_11412_MOESM5_ESM.xlsx-Sheet1-Unnamed_1
Caption: eQTLs (eGenes) between our study and the prior analysis of this family. We found **2**  Supplementary Data 2
Genes (10): GSTM1, DCAF4, GSDME, NAIP, RPS26, TUBB2A, GBP3, TBC1D4, ZNF232, GAPDH

Column: 41467_2019_11412_MOESM6_ESM.xlsx-eQTL-Genes-Gene_symbol
Caption: pooling reads across all 17 samples for prediction purposes. We show there to be 6**3**  Supplementary Data 3
Genes (287): CCR8, MPST, RTKN2, SMN2, ACCS, FCRLA, TSPYL5, POLI, B4GALT5, ZNF691, ATG101, H2AJ, TBC1D4, LMF1, METTL21A, STX17, PINLYP, LAMA5, NUTM2E, ZBTB7C, SDF2, GBP4, TMEM68, ZMYND11, C10orf67, IL4I1, CITED2, CSTB, CAPN8, ENTPD1, CPLANE1, PTPN3, LRRIQ3, KIAA1755, SREK1, HTN3, CDK11A, CHMP4A, E2F3, UNC80, DCTN3, BCAR3, UBE2V1, E2F7, SMPD2, TRAPPC5, SLC38A7, ZNF302, U2AF1, PYROXD2, PPP2R5E, DNAJC18, SIAE, FAM171A2, GALNT2, ZNF677, SLC35E2B, NAP1L1, SULF2, GSTM1, ZCCHC7, MLF2, HYKK, SP140, FANCF, GPRIN1, DCAF4, POLR2K, UCP3, ABCC5, IL27RA, AURKB, STK3, MAP3K11, SAMTOR, BZW1, PTGR2, RAB33B, NPRL3, CERS2, GTF2B, SCO1, RAD54B, GNB2, SYTL1, KCNA6, SGK1, UQCR10, SNAI3, MOB2, NRARP, GAS2, ALYREF, PILRB, ZBTB16, CAV1, UVSSA, RHD, CCZ1B, NUMB, EMP3, ARPP19, SUGP1, CAMK1D, RPS18, KCNQ1, SYT14, GALK2, PRR18, FAM227A, PTMA, CLCN6, CDH8, CFAP410, TMEM11, YBX3, NUGGC, CENPV, CCDC25, ZNF331, ATP2A3, TNFRSF18, USP6, MFAP1, TMEM88, PABPC1, MON1A, TGFBR3, EEF1AKMT3, GPR22, CRISPLD2, ACTMAP, CDRT15, KCND2, ATP5IF1, TUBB2A, AGAP4, SHPRH, ABHD3, MRPL1, NDUFV3, ACTN4, AZI2, CWC15, ZNF232, ZBTB8A, SLC6A9, CHST3, FLI1, FCGR2B, ZSCAN18, TLCD2, SLC35F3, SF3A2, ZNF470, HLCS, C1orf198, MRPL23, RPL6, FREM2, RGS12, PPA2, FGR, SUMF2, SCG3, GTF2IRD2B, CEP192, SLFN12, TTC23, GNG2, PPP2R3C, RPS24, MMACHC, PREX1, GTF2H5, FGFRL1, GTF2H2, NDUFS5, NAIP, RAPGEF1, RPLP0, DMKN, RPS26, EIF3D, RAB26, SERINC5, SFXN2, SURF6, PEMT, CCL5, TTC5, PPP1R12A, HIC2, TOR1AIP2, DDX10, TNFSF11, SUPT6H, CLCN3, STX6, ZC2HC1A, GSDME, FOXO3, NBPF26, STX5, LARS1, BATF, NACA, TUBB6, RPL23, ZNF780A, RPL37A, TNFRSF17, SMIM7, DOCK3, FAM13A, IFT38, TPP1, IFNW1, NLRC5, DNLZ, SUFU, RAD54L2, RTN4, RFX1, HDLBP, LAMA2, C17orf100, OSBPL11, IL16, TAF15, FBXO6, BABAM1, NELFA, LEKR1, COX6C, ENTPD6, GPR135, NF2, ERBIN, SLC12A4, KIF27, ARID2, TMEM132B, NDUFB7, XBP1, CD22, RPL5, PANK3, CLSTN3, TRIP11, HYI, PTTG1IP, DCXR, BEST1, MRPL19, NLRX1, SREK1IP1, GBP3, RPS19BP1, TUBB2B, FGF2, RPL26, GPATCH3, KRT19, ZNF20, RAB11FIP2, SNX14, ERICH5, ZNG1E, RPL37, CUEDC2, LRP2, TANC1, AKAP6, CCDC110, IL17RB, FBXO17, PTK2, RPS15A, SH3D19, NATD1, RTN4IP1, NPIPB11, RHOA, MRE11, SLC15A3, MPP7

Column: 41467_2019_11412_MOESM4_ESM.xlsx-Sheet1-Unnamed_1
Caption: We then focused analyses on the **1**  Supplementary Data 1
Genes (27): MLF2, POLI, GBP3, PTTG1IP, RPS26, HDLBP, TUBB2B, NLRC5, NAIP, UQCR10, SFXN2, TBC1D4, PPP2R3C, ZNF232, PILRB, PTK2, B4GALT5, MRPL1, GALK2, DCAF4, ACCS, GSTM1, GTF2H2, TUBB2A, ENTPD1, GSDME, IL4I1
